Paper: PMC8919685
Source: Rummagene, which extracts columns of genes from supplementary tables. Genes are given as human symbols even where the study used another organism, and not in the table's order.

Column: 10875_2022_1240_MOESM1_ESM.docx-0-GENE
Caption: result in irreversible organ damage from recurrent invasive and deep tissue infection (Supplementary ref. **E1**)  Supplementary file1 (DOCX 368 KB)
Genes (28): ODAD2, LYST, DNAH5, TOP2B, ACD, DNASE1L3, HYOU1, MYD88, RBCK1, IRF8, IL10RA, BRCA2, PEPD, TRIM21, NPC1, GFI1, IL6ST, TAPBP, GNAI2, CARMIL2, CFP, SRSF1, HYDIN, ARID5B, SH3BP2, BLM, SPINK5, NFKB1
